Source: Rummagene, which extracts columns of genes from supplementary tables. Genes are given as human symbols even where the study used another organism, and not in the table's order.

Genes (7): GAPDH, GLI1, JAK2, MUC2, STAT1, TSC1, VIL1
Column: main.nxml--Gene

Paper: PMC11607531
